Paper: PMC9309364 (part 1 of 2)
Gene lists read by software from the paper's tables and supplementary files (Rummagene). Names were converted to human gene symbols, whatever the organism studied; row order is not kept.

Column: Data_Sheet_1.xlsx-supplementary_table_8-Unnamed_1
Caption: Europe. The original GWAS studies can be referred to as the publications presented in **Supplementary Table 1**  Click here for additional data file
Genes (25): ACSS2, CAMK2G, CCDC18, COPZ1, CYP21A2, DCLK3, DR1, EFTUD2, EIF6, FBXO42, GJC1, GSS, MOXD1, NDST2, PIWIL2, POLR3K, RBM12, SACK1C, SEC24C, SNRNP25, STAT6, SYNPO2L, TMED5, ZSCAN9, ZSWIM8

Column: Data_Sheet_1.xlsx-supplementary_table_9-Unnamed_1
Caption: Europe. The original GWAS studies can be referred to as the publications presented in **Supplementary Table 1**  Click here for additional data file
Genes (452): AAGAB, ABCB6, ABCB9, ABCC10, ACAP3, ACBD4, ACO2, ACP2, ACTN1, ACTR1A, ADO, ADRA1D, AFF3, AIP, AKIP1, ALG5, ALKBH8, AMFR, AMT, ANKDD1B, ANKRD13D, ANKRD18B, APLNR, APOC3, ARFGEF2, ARFRP1, ARHGAP27, ARHGEF25, ARL6IP4, ARRDC1, ASPSCR1, ATG14, B3GALT2, B4GALNT2, BACE1, BAK1, BANF1, BMPR1B, BTBD19, C14orf180, C1QTNF4, C1QTNF7, C2orf69, C3orf38, C3orf62, CABLES2, CACNA1H, CALB2, CALCRL, CALML6, CAMKMT, CAMLG, CARM1, CBX1, CCDC13, CCDC134, CCDC148, CCDC200, CCDC57, CCDC71, CCNE2, CCZ1B, CDK2AP1, CDKL2, CENPM, CEP164, CERCAM, CERT1, CFAP65, CFAP74, CFTR, CGGBP1, CHADL, CHDH, CHML, CHMP2A, CIMIP7, CISD3, CNIH2, CNIH3, CNIH4, CNNM2, CNPPD1, COG6, COL16A1, COPZ2, CPEB2, CRHR1, CSE1L, CTSF, CUBN, CUL9, CUX1, CXXC4, DCAF7, DCAKD, DESI1, DHRS11, DHX8, DIAPH3, DIS3L, DMXL2, DNAH1, DNAJC18, DNAJC5, DNPH1, DOP1B, DPH1, DPH7, DRC8, DRD2, EBLN2, ECE2, EDEM2, EFEMP2, EFR3A, EME2, EP300, EPB41, FABP3, FAM117B, FAM120AOS, FAM131C, FAM180B, FAM47E-STBD1, FANK1, FASN, FBXO34, FBXO7, FDX1, FEZ2, FIBP, FKBP1B, FLVCR1, FMNL1, FOLH1, FOXP2, FSD1, FYB2, FYRD1, GABRD, GAL3ST3, GAP43, GASK1A, GCH1, GDNF, GFM1, GGA3, GGNBP2, GGT7, GIN1, GJC1, GLE1, GLRX2, GMPPB, GNAO1, GNAT1, GNB1, GNG7, GP2, GPX1, GSS, GSTP1, GTF3C3, HACE1, HBP1, HCN2, HEXIM1, HHAT, HTR1F, HYAL3, ICA1L, IFI35, IHH, IHO1, INO80B, IP6K1, IP6K3, IQCH, IRX1, ITPKB, KCNAB2, KCNB1, KCNS1, KCTD10, KDM4B, KHDRBS2, KIF13B, KIF16B, KIF18A, KIF2A, KLC2, KLHDC3, KLHDC8B, KMT5A, KNOP1, L3MBTL2, LAMA5, LBX2, LCN9, LEMD2, LGALS3, LILRA6, LIME1, LIN28B, LINGO4, LMBR1L, LRFN5, LRPPRC, LRRC45, LXN, MACIR, MAD1L1, MADD, MAGOHB, MALRD1, MAP1LC3A, MAP2K1, MAP2K5, MAPK1IP1L, MARVELD3, MCCC1, MDFIC, MED19, MEIOC, METTL15, METTL16, MFAP3, MFSD1, MIF4GD, MLF1, MMAB, MOGS, MON1A, MORN4, MPHOSPH9, MRPL41, MRPL9, MST1R, MTCH2, MTRFR, MVK, MXRA7, MYBPC3, MYO19, NADK, NADK2, NBEAL1, NBR1, NCAPH2, NCF2, NCOA6, NDUFAF3, NDUFAF6, NDUFS3, NDUFV1, NFAM1, NFE2L1, NFIB, NMT1, NOP56, NR1H3, NRBF2, NRIP3, NT5C2, NUDT2, NUDT21, OLFM4, P2RY14, PACS1, PACSIN3, PAM, PARP12, PC, PCDH9, PCYOX1, PDPN, PEX3, PFN4, PGAP6, PGLYRP4, PHLPP2, PIAS1, PIP5K1B, PIP5KL1, PITPNM1, PLEKHM1, PLIN3, PLK1, POLD4, POLR3G, POLR3H, PPA2, PPIP5K2, PPP4R2, PPP6R2, PRELID3A, PRLR, PROB1, PRR15L, PRSS55, PRXL2A, PSMC3, PSMG2, PTGES3L, PTGIS, PTK7, PTPMT1, PTPRJ, RAB31, RAD9A, RALBP1, RANGAP1, RAPSN, RARRES1, RASGEF1C, RASSF10, RBM38, RBM6, RDH10, RGS17, RNF123, RNF130, RNF24, RNPEP, ROPN1B, RRM2B, RSRC1, RUFY2, RWDD2B, SACK1B, SAR1B, SBNO1, SCRT1, SDC1, SDK1, SEC61A2, SELENOK, SEMA3F, SERTAD3, SFMBT1, SH3D19, SHISA4, SIDT1, SIPA1L3, SKAP1, SKOR1, SLC23A1, SLC25A16, SLC25A19, SLC25A25, SLC26A6, SLC35B4, SLC39A13, SLC6A2, SMAD5, SMC6, SMIM45, SNCA, SNRNP35, SNU13, SNX11, SORCS2, SPAST, SPATA24, SPATS2L, SPTBN2, SREBF2, SRP68, SSH3, SSU72, STAM, STAT4, STAU1, STAU2, STK33, STK4, STUM, STX1B, TACR1, TANC1, TBX10, TCAIM, TCF4, THOC5, TIPIN, TMC5, TMED2, TMEM106C, TMEM151A, TMEM161B, TMEM52, TMEM68, TMEM70, TOP6BL, TP53INP1, TP53INP2, TRDMT1, TRMT9B, TRPC1, TRPV3, TRPV4, TSPAN14, TTBK1, TTC31, TTC9C, TUBA1B, TUBA1C, TYW3, UBA7, UBAP1, UBAP2, UBE2E2, UBE2W, UGT1A4, UIMC1, UQCC2, UQCC5, USP19, VKORC1, VPS35L, VRK2, WBP2NL, WDHD1, WDR6, WDR87, YAF2, YPEL1, YPEL4, ZBTB20, ZC3H7B, ZDHHC24, ZDHHC5, ZFYVE21, ZFYVE28, ZNF23, ZNF345, ZNF346, ZNF420, ZNF486, ZNF568, ZNF571, ZNF580, ZNF585A, ZNF585B, ZNF641, ZNF646, ZNF793, ZNF829, ZNF850, ZNFX1, ZWILCH

Column: Data_Sheet_1.xlsx-supplementary_table_10-Unnamed_1
Caption: Europe. The original GWAS studies can be referred to as the publications presented in **Supplementary Table 1**  Click here for additional data file
Genes (1936): AAGAB, AARD, ABCA9, ABCB9, ABCC10, ABCC5, ABCD4, ABCF3, ABHD16A, ABRA, ABT1, ACACB, ACAP1, ACBD4, ACBD6, ACO1, ACO2, ACOX1, ACP2, ACSS2, ACTL8, ACTMAP, ACTN1, ACVR1B, ACVR2A, ACYP1, ADAM9, ADAMTS6, ADAMTS8, ADAP1, ADAR, ADCY7, ADGRD2, ADHFE1, ADK, ADM, ADORA2B, ADPRM, ADRA2C, AEBP1, AFAP1, AFF4, AFTPH, AGBL2, AGER, AGMAT, AGO2, AGPAT1, AHSA1, AIF1, AKAP10, AKIP1, ALG12, ALKBH2, ALKBH5, ALPL, AMIGO1, AMPD3, AMT, AMZ1, AMZ2, ANAPC13, ANGPTL1, ANKK1, ANKLE1, ANKRD10, ANKRD13D, ANKRD27, ANKRD7, ANO10, ANO5, AP1G2, AP2M1, AP3M1, APAF1, APBB2, APC2, APLNR, APOBEC3G, APOM, AQP11, AQR, AREL1, ARF5, ARFGAP2, ARG1, ARHGAP1, ARHGAP12, ARHGAP19, ARHGAP27, ARHGAP28, ARL11, ARL17A, ARL17B, ARL3, ARL6IP5, ARMC1, ARMC5, ARMH3, ARPP21, ART3, ARTN, AS3MT, ASAP1, ASB13, ASB15, ASCC2, ASCC3, ASIP, ASTN2, ASXL2, ASXL3, ATAD2B, ATF6B, ATG14, ATG7, ATP13A1, ATP13A3, ATP5MK, ATP6V1G1, ATP8B4, ATPAF2, ATRN, ATXN7L3B, AURKB, AVL9, B3GALT1, B3GALT4, B3GLCT, BACE2, BAG5, BAG6, BAHD1, BAIAP2, BAIAP2L1, BAK1, BAP1, BARD1, BCHE, BCKDK, BCL7C, BDH2, BEND4, BEND5, BEND7, BHLHA15, BICDL1, BIRC6, BIVM, BLOC1S3, BMAL1, BMERB1, BMP8A, BORCS6, BRD3, BRI3, BRICD5, BRSK2, BTBD16, BTBD19, BTG3, BTN1A1, BTN2A2, BTN3A1, BTN3A2, BTN3A3, BTNL2, C16orf86, C16orf95, C18orf54, C18orf63, C1GALT1, C1QTNF4, C1QTNF6, C1QTNF7, C1orf56, C2, C3orf18, C3orf62, C4A, C4B, C6orf136, C6orf89, C8orf74, CABCOCO1, CABP1, CACNA1C, CACNA2D2, CACNA2D4, CACYBP, CADM2, CALB1, CALB2, CALHM2, CALU, CAMK2N1, CAMKK2, CAMKV, CAP1, CAPG, CARD11, CARF, CARNS1, CASC3, CASD1, CASP1, CASP4, CASQ1, CASTOR1, CATSPER2, CAVIN4, CBFA2T3, CBY1, CC2D2A, CCAR2, CCBE1, CCDC102B, CCDC134, CCDC136, CCDC171, CCDC175, CCDC24, CCDC32, CCDC43, CCDC47, CCDC60, CCDC61, CCDC62, CCDC68, CCDC7, CCDC71, CCDC85A, CCDC88B, CCDC93, CCDC9B, CCNC, CCS, CD101, CD274, CD2BP2, CD40, CD68, CD74, CD8A, CDAN1, CDC26, CDC27, CDC40, CDC42BPA, CDC42SE1, CDCA7L, CDH11, CDH13, CDH2, CDH22, CDH6, CDHR4, CDK10, CDK17, CDK2AP1, CDSN, CELF1, CELF4, CENATAC, CENPK, CENPM, CENPV, CENPW, CEP112, CEP128, CEP43, CEP57, CEP63, CEP70, CEP89, CFAP119, CFAP418, CFAP44, CFB, CHADL, CHAF1A, CHLSN, CHMP3, CHORDC1, CHP1, CHRNA4, CHRNA7, CHRNB1, CHST1, CHST8, CIBAR1, CIMIP7, CISD1, CISD2, CIT, CITED4, CKAP5, CKMT1A, CKMT1B, CLCF1, CLDN18, CLEC16A, CLEC3B, CLIC1, CLIP2, CLMB, CLP1, CLPX, CLSTN2, CLTB, CLTC, CMTR2, CNNM2, CNOT12, CNPPD1, CNTN2, CNTN4, COA1, COA4, COA7, COBLL1, COG8, COL11A2, COL14A1, COL28A1, COPA, COPS3, COQ3, COQ8A, CORT, COX19, COX6A1, CPEB2, CPEB4, CPED1, CPLX1, CPNE5, CPNE7, CPS1, CPSF7, CPT1A, CPT2, CRB1, CRELD2, CREM, CRHR1, CRIM1, CRIP3, CRK, CRLF3, CRTAM, CRY2, CRYZ, CSDC2, CSF3, CSMD2, CSNK2B, CSTPP1, CTC1, CTDNEP1, CTDP1, CTNND1, CTRL, CTSA, CTTNBP2, CTU2, CUL2, CUL9, CUTA, CWC27, CYB561D2, CYB5A, CYB5D1, CYBA, CYBC1, CYLD, CYP17A1, CYP19A1, CYP21A2, CYP27B1, CYP2D7, CYP39A1, CYP4F2, CYP7B1, CYRIB, CYSTM1, CYTH4, CZIB, DAG1, DAGLA, DAP, DARS2, DAW1, DAXX, DAZAP1, DCAF4L1, DCAF6, DCAKD, DCP1A, DCST2, DDA1, DDAH2, DDB2, DDRGK1, DDX17, DDX39B, DDX42, DDX59, DDX6, DDX60, DECR1, DEF6, DEF8, DEGS1, DENND1A, DENND1B, DENND2B, DESI1, DGCR8, DGKA, DGKD, DHCR24, DHFR, DIMT1, DISP2, DKKL1, DLGAP2, DLK1, DLST, DMAP1, DMC1, DMRTA1, DNAAF9, DNAH1, DNAH11, DNAH12, DNAH2, DNAH7, DNAJA4, DNAJB13, DNAJC22, DNER, DNM3, DNMBP, DNPH1, DOCK7, DOP1A, DPH1, DPH6, DPP6, DPT, DPY19L3, DPYD, DR1, DRC8, DRD1, DRD2, DTD1, DTNB, DTNBP1, DUSP19, DXO, DYNAP, DYNC1I2, DYNC2I1, DYNC2LI1, DYNLL1, DYNLRB1, DYNLT4, DZANK1, DZIP3, EBAG9, ECE1, ECI1, ECT2L, EDEM2, EDEM3, EEA1, EFS, EGFL8, EGFLAM, EHD4, EHMT2, EIF2A, EIF2B2, EIF3E, EIF4G3, ELAPOR2, ELAVL2, ELL3, ELMO2, ELP5, EMB, EME2, EML1, EML2, ENC1, ENPP5, EP300, EPB41L2, EPB41L4A, EPB42, EPHA1, EPHA10, EPHA4, EPHB3, EPHB6, ERC2, ERCC6L2, ERI1, ERI3, ERP44, ESRP2, ESYT3, EVPLL, EXD2, EXOC5, F2, FAH, FAM117B, FAM120A, FAM120AOS, FAM120B, FAM131A, FAM13B, FAM149A, FAM171A2, FAM174A, FAM180B, FAM186B, FAM20C, FAM227A, FAM228A, FAM76B, FAM86B2, FAM8A1, FANCL, FAR1, FAR2, FARP1, FASTKD5, FAT3, FBLL1, FBP2, FBXL17, FBXL5, FBXO31, FBXO38, FBXO44, FBXO46, FBXW8, FCGR1A, FCGRT, FCHO2, FER, FES, FGD2, FGD4, FGFR2, FHIP2B, FHIT, FIBP, FICD, FIGN, FKBP2, FKBPL, FLII, FLOT1, FLOT2, FLRT1, FMC1-LUC7L2, FMNL1, FNBP4, FOLH1, FOS, FOXN4, FOXP2, FPGT, FRAT1, FRAT2, FRMD3, FSCN2, FSIP2, FTSJ3, FURIN, FUS, FXYD2, FZD2, FZD7, FZR1, GAB2, GABRA4, GABRB1, GAL, GALC, GALNS, GALNT10, GALNT16, GALNT17, GALNT2, GAPVD1, GARNL3, GAS2L2, GATAD2A, GATC, GBE1, GCC1, GDF9, GEMIN5, GEMIN7, GFER, GFOD2, GGT7, GIN1, GINS2, GKAP1, GLB1L, GLB1L3, GLCE, GLT8D1, GLTP, GLYCTK, GMPPB, GMPS, GNA12, GNAI2, GNAZ, GNL3, GNS, GOLGA6L9, GOSR2, GOT1, GPANK1, GPR135, GPR151, GPR156, GPR161, GPR21, GPR37, GPR4, GPR52, GPX1, GRIA4, GRID2, GRIK2, GRIK3, GRM7, GRN, GRPEL1, GSDMA, GSDMB, GSDME, GSK3B, GSS, GTF2H4, GTF3A, GTPBP1, GUCD1, GUCY1A1, GUF1, GYG1, H1-2, H2AC11, H2AC6, H2BC12, H2BC15, H2BC3, H3C12, H4C12, H6PD, HACE1, HAPLN4, HARS2, HAT1, HAUS2, HCN1, HDAC5, HDAC9, HELT, HFE, HIKESHI, HINFP, HIVEP1, HLA-B, HLA-C, HLA-DMA, HLA-DMB, HLA-DOA, HLA-DPA1, HLA-DPB1, HLA-DQA1, HLA-DQA2, HLA-DRA, HLA-DRB1, HLA-F, HMGN3, HMGN4, HOGA1, HOMEZ, HOXB7, HOXD8, HP1BP3, HPCAL4, HPS5, HPS6, HPX, HRC, HS2ST1, HS3ST1, HSBP1L1, HSD17B8, HSD3B7, HSPA1B, HSPH1, HTR1B, HTR3B, HTR6, HUNK, HVCN1, HYAL1, HYPK, ICA1, ICA1L, IDI2, IER3, IFI27L1, IFRD2, IFT122, IGFBP4, IGFL1, IGFL2, IGSF9B, IHO1, IK, IKBIP, IL18R1, IL20RA, IL20RB, IL34, ILRUN, IMMP1L, IMMT, INA, INCA1, INF2, INHBE, INKA1, INPP4B, INPP5B, INPP5K, IP6K1, IP6K3, IPMK, IQCH, IRF4, ITGA2B, ITGAV, ITGAX, ITGB6, ITIH1, ITIH4, ITPA, ITPKB, ITPR3, ITSN2, IVD, JDP2, JHY, JKAMP, JOSD1, JPH3, JRK, KANSL1, KANSL2, KAT8, KATNAL1, KBTBD12, KBTBD2, KCNA4, KCNAB1, KCND3, KCNG2, KCNH4, KCNJ3, KCNMB2, KCNN3, KCNQ4, KCNS1, KCTD10, KCTD14, KCTD21, KDELR3, KDM3A, KDM7A, KIAA0040, KIAA1143, KIAA1191, KIAA1549, KIAA1671, KIF15, KIF17, KIF2A, KIF3A, KIF3C, KIF5A, KIF5B, KIT, KIZ, KLC2, KLF14, KLHDC8B, KLHL1, KLHL29, KLHL3, KLHL7, KLKB1, KLRG2, KMT5A, KNSTRN, KPNA2, KPTN, KRABD2, KTN1, KY, L3HYPDH, L3MBTL2, L3MBTL3, L3MBTL4, LANCL1, LANCL2, LARGE2, LARP1, LATS1, LBR, LCMT2, LDB1, LEMD2, LEMD3, LETMD1, LGALS3, LGALS8, LGALS9B, LGALS9C, LHCGR, LIF, LIMCH1, LIMD2, LIMS2, LIN28B, LINGO1, LINGO2, LIPM, LLGL1, LMBRD1, LMF2, LMO2, LMOD1, LMTK1, LMTK2, LPAR2, LRCH1, LRFN4, LRFN5, LRP1, LRP12, LRP1B, LRP4, LRP8, LRPPRC, LRRC1, LRRC10B, LRRC25, LRRC37A, LRRC37A2, LRRC4, LRRC46, LRRC57, LRRC7, LRRC73, LRRK2, LRRN2, LSM1, LSMEM2, LST1, LTBP2, LTBR, LURAP1L, LUZP1, LXN, LY6E, LY6G5B, LY6G5C, LY6G6C, LYPD6B, LYRM2, LYRM4, LYRM9, LYSMD4, LZTS3, MAB21L3, MACF1, MAD1L1, MAD2L1, MADCAM1, MADD, MAFG, MAGI1, MAN1A2, MAN2B2, MANBA, MANEAL, MAP1A, MAP1LC3A, MAP1LC3B, MAP2K5, MAP3K13, MAPDA, MAPK8IP1, MAPT, MAU2, MAVS, MBD2, MBD3, MBD5, MBD6, MBNL2, MCM4, MCMBP, MDFIC, MDGA1, MDH1, MDH2, MDK, ME1, MEAK7, MED19, MED23, MED24, MED25, MED27, MEDAG, MEF2A, MEI1, MEST, METRN, METTL13, METTL14, METTL15, METTL16, METTL2B, MFAP3, MFAP3L, MFRP, MFSD1, MGA, MGMT, MGST1, MICB, MIEF2, MIER1, MILR1, MIMS2, MINDY2, MIOS, MISO1, MLF1, MLH3, MLIP, MLLT11, MMAB, MMD, MMP16, MMP21, MMRN1, MMS19, MMS22L, MNDA, MNT, MOCS1, MOK, MON1A, MORC2, MORN3, MORN4, MOXD1, MPC2, MPDZ, MPHOSPH10, MPIG6B, MPND, MPZL1, MRC2, MRM2, MRNIP, MROH2A, MROH6, MRPL35, MRPL37, MRPL38, MRPL48, MRPS14, MRPS33, MSANTD4, MSH5, MSI1, MSL1, MSL2, MSRA, MST1, MST1R, MT3, MTCH1, MTCH2, MTMR11, MTMR7, MTR, MUL1, MUSTN1, MVK, MXRA7, MYBL1, MYBPC3, MYDGF, MYH3, MYH7B, MYO15A, MYO1H, MYO7B, MYOC, MYPOP, MYRF, N4BP2, NAA16, NAA25, NAALAD2, NAB1, NAGA, NAGPA, NAGS, NARS2, NBEAL1, NBN, NCAM1, NCAN, NCKAP5L, NCKIPSD, NCOA6, NCOR1, NDST1, NDST3, NDUFA2, NDUFB10, NDUFS3, NDUFS7, NECAB1, NECTIN3, NEDD4L, NEFL, NEGR1, NEK4, NEK6, NEK9, NELFCD, NELFE, NEU1, NEURL1, NFAT5, NFATC3, NFIC, NFYC, NIBAN2, NICN1, NID2, NINJ1, NIPA2, NIPSNAP1, NISCH, NKX6-1, NME6, NMT1, NMT2, NOS2, NOSTRIN, NOVA1, NPEPPS, NPIPB4, NPM2, NPM3, NPY1R, NR1H3, NR1I2, NRDC, NREP, NRIP3, NRXN1, NSF, NT5C2, NT5DC2, NTNG1, NTRK3, NUCKS1, NUDT15, NUDT18, NUDT19, NUDT3, NUP160, NUP210L, NUP42, NYAP2, ODAD2, ODF4, OGDHL, OGFOD3, OLR1, OMG, OPA3, OPN1SW, OR2B8, OR5AU1, OR9Q2, ORAI1, ORC4, ORMDL3, OS9, OSBPL3, OSGIN2, OTUD6B, OTX1, OXCT2, OXR1, P2RX3, PABPC4, PACSIN3, PAK1, PANK2, PANK4, PAQR5, PARD3, PARD6G, PARP8, PARPBP, PAX6, PBRM1, PBX2, PBXIP1, PCCB, PCDH10, PCDH8, PCDH9, PCDHA1, PCDHA3, PCDHA8, PCDHB12, PCGF2, PCLO, PCMT1, PCSK9, PDCD2, PDE5A, PDHB, PDP1, PDS5A, PDZRN4, PEAK1, PEBP1, PEG10, PEMT, PEPD, PERM1, PEX13, PFDN1, PGAP3, PGBD1, PGBD5, PGF, PGM3, PGP, PGS1, PHACTR1, PHETA2, PHF1, PHGR1, PHLDB1, PI16, PI4K2A, PIAS1, PIEZO1, PIGL, PIGN, PIGU, PIK3C3, PIM1, PIM3, PIP4K2C, PIP4P2, PKIB, PLA2G15, PLA2G4A, PLA2G7, PLCB3, PLCD3, PLCE1, PLCH1, PLCH2, PLCL2, PLD6, PLEKHB1, PLEKHM1, PLEKHM2, PLEKHO1, PLGLB1, PLIN1, PLIN5, PLK2, PLRG1, PLXNB2, PM20D1, PMAIP1, PMM1, PMVK, PNMA2, PNMT, PNN, PNRC1, POC1A, POLA2, POLD4, POLI, POLR1D, POLR3H, POM121C, POP5, POR, POT1, POU3F3, POU6F1, POU6F2, PPA2, PPARD, PPDPFL, PPIL1, PPIP5K1, PPIP5K2, PPM1F, PPM1M, PPP1R14B, PPP1R18, PPP1R21, PPP1R37, PPP1R9A, PPP2R2B, PPP2R3A, PPP3CA, PPP6C, PPT2, PPWD1, PRAG1, PRDM11, PREX2, PRG2, PRKCA, PRKCD, PROCA1, PROX2, PRR12, PRR16, PRRC2A, PRRT1, PRSS12, PRSS16, PRSS23, PRSS35, PRSS36, PRSS51, PRSS53, PRSS55, PRSS8, PRXL2B, PSEN2, PSMB7, PSMC3, PSMC5, PSMD2, PSMD3, PSORS1C1, PSORS1C2, PTAR1, PTBP2, PTCH1, PTGFRN, PTK2, PTK2B, PTK7, PTN, PTPMT1, PTPN11, PTPRN, PTRH1, PUS10, PWWP2A, PYCARD, PYCR2, PYGL, QRICH1, R3HCC1L, RAB23, RAB27B, RAB2A, RAB34, RABEPK, RABGAP1, RABGAP1L, RAD50, RAD51AP2, RAD9A, RAI1, RALA, RALGPS1, RANGAP1, RANGRF, RAP1A, RAP1GAP2, RAP1GDS1, RAPGEF2, RAPGEFL1, RAPSN, RARRES1, RARS1, RASA1, RASEF, RASGEF1C, RASGRF2, RASL10B, RASSF1, RASSF10, RBBP9, RBM11, RBM26, RBM43, RBM5, RBM6, RCAN2, RCN1, RCN3, RDH12, RDH5, REEP1, REEP2, REEP3, RELN, RER1, RERE, RETREG2, RETSAT, RFPL1, RGL2, RGS6, RHBDL1, RHOA, RHOF, RIGI, RING1, RIPK2, RMDN3, RNASET2, RNF123, RNF130, RNF166, RNF180, RNF187, RNF216, RNF222, RNF5, RNFT1, RNPEP, ROBO4, ROGDI, ROPN1B, RPA1, RPA3, RPAP1, RPF2, RPGRIP1L, RPL27A, RPLP0, RPS10, RPS11, RPS2, RPS6KL1, RPUSD2, RRBP1, RSPH14, RSPO2, RSRC1, RTN1, RTN4RL1, RTN4RL2, RUSF1, RWDD2A, RXRB, RYK, RYR3, SAMD3, SAMD5, SANBR, SAP18, SAP30L, SATB2, SAXO4, SBF2, SBNO1, SCAF1, SCAF11, SCAI, SCCPDH, SCN2A, SCO1, SCUBE2, SCUBE3, SDCCAG8, SDHA, SEC22A, SEC23IP, SEC24D, SEC61G, SEMA3F, SEMA3G, SEMA4B, SEMA6A, SEMA6D, SERF2, SERPINB9, SERPINF1, SERPING1, SETD1A, SETD4, SETDB2, SETX, SEZ6L2, SF3B6, SFI1, SFMBT1, SFTPD, SFXN2, SFXN3, SGK2, SGO2, SGSM1, SGSM2, SGTB, SH2D6, SH3BGRL2, SH3GL1, SH3YL1, SHC2, SHISA2, SHISA3, SHISA4, SHISAL2B, SHLD3, SHMT1, SHOX2, SHROOM1, SIAH2, SIDT1, SIGLEC12, SIMC1, SIPA1L1, SIRT5, SKA2, SKIC2, SKIC8, SKOR1, SLC11A2, SLC12A5, SLC15A5, SLC17A1, SLC17A4, SLC22A1, SLC22A15, SLC22A16, SLC22A17, SLC22A7, SLC23A3, SLC25A12, SLC25A16, SLC25A17, SLC25A25, SLC25A3, SLC25A37, SLC26A5, SLC26A7, SLC27A2, SLC27A5, SLC29A3, SLC2A13, SLC2A4RG, SLC2A8, SLC30A9, SLC33A1, SLC35A4, SLC35E4, SLC35F2, SLC35G2, SLC35H1, SLC38A3, SLC39A13, SLC39A7, SLC39A9, SLC41A3, SLC43A1, SLC44A4, SLC45A1, SLC4A11, SLC4A9, SLC5A2, SLC66A2, SLC6A16, SLC7A5, SLC7A9, SLC9B1, SLC9D1, SMAD3, SMAP2, SMC6, SMCR8, SMG8, SMIM14, SMIM22, SMIM26, SMPD3, SMYD2, SMYD4, SNCA, SND1, SNF8, SNRPD2, SNRPF, SNU13, SNX1, SNX19, SNX24, SOCS4, SORCS2, SORCS3, SOX5, SOX7, SP4, SPAST, SPATA17, SPATA2, SPATA25, SPATA32, SPATS2, SPATS2L, SPCS1, SPECC1, SPESP1, SPG21, SPINK1, SPINK7, SPINK9, SPOPL, SPPL2B, SPPL2C, SPRTN, SPRYD4, SREBF1, SREBF2, SRGAP3, SRR, SS18, SSBP3, SSC4D, SSTR3, SSTR4, ST8SIA1, ST8SIA4, STARD6, STAU2, STEAP3, STIMATE, STK17A, STK24, STK32A, STK33, STK38L, STK39, STK4, STK40, STOML1, STON1, STRADA, STRC, STX1B, STX4, STXBP6, SUDS3, SULF1, SULT4A1, SUN1, SUN2, SUPV3L1, SV2A, SYBU, SYCE1L, SYN2, SYT1, SYT13, SYT7, TAF11, TAF5, TAFA1, TAL1, TANC2, TANK, TAP1, TAPBP, TAS1R1, TAS2R60, TASOR, TAX1BP3, TBC1D1, TBC1D10A, TBC1D22A, TBC1D2B, TBC1D30, TBC1D3F, TBK1, TBL3, TCAIM, TCF4, TCF7L1, TCHP, TCN2, TCTA, TECPR1, TEF, TERF1, TESMIN, TEX10, TEX14, TEX26, TGFB1I1, TGM4, TGM7, TGOLN2, THADA, THBS4, THEM6, THOC3, THUMPD3, THY1, TICRR, TIE1, TIGD6, TIMM13, TIMM44, TIMP4, TIPE3, TKT, TLCD3B, TLR4, TLR9, TM2D2, TM6SF2, TMBIM4, TMCO6, TMED10, TMED5, TMEFF1, TMEM101, TMEM106B, TMEM107, TMEM115, TMEM120A, TMEM120B, TMEM121, TMEM132B, TMEM138, TMEM161B, TMEM163, TMEM17, TMEM176B, TMEM179B, TMEM191C, TMEM200A, TMEM216, TMEM220, TMEM229A, TMEM244, TMEM26, TMEM33, TMEM42, TMEM64, TMEM65, TMEM67, TMEM97, TMPRSS5, TMT1B, TMX1, TNFRSF13C, TNKS2, TNN, TNXB, TOB2, TOM1L2, TOMM22, TOMM5, TOP3A, TOP3B, TOR2A, TOX3, TP53I3, TP53INP2, TPGS2, TPM2, TPRA1, TPST2, TRAF3IP3, TRAIP, TRAPPC13, TRAPPC6A, TRAPPC9, TRHDE, TRIB2, TRIM23, TRIM3, TRIM37, TRIM38, TRIM45, TRIM66, TRIM9, TRMT10A, TRMT11, TRMT61A, TRPC4AP, TRPM4, TRPS1, TRPV1, TRPV4, TSBP1, TSFM, TSNARE1, TSNAX, TSPAN33, TSPAN5, TTBK1, TTBK2, TTC12, TTC17, TTC19, TTC22, TUBB2A, TUBB2B, TUBGCP4, TULP1, TXNL4A, TXNL4B, TXNRD3, TYW3, TYW5, UBA7, UBE2L6, UBE2W, UBE2Z, UBE3B, UBE3D, UBE4A, UBN1, UBOX5, UBR1, UBXN2A, UBXN6, UGP2, UGT1A4, UGT1A6, UGT1A7, UHRF2, UNC119, UNG, UPB1, UQCC2, UQCRQ, URM1, USP15, USP24, USP35, USP38, USP4, USP40, USP45, USP48, UST, UTP18, UTP4, UTRN, VAC14, VAMP2, VAMP4, VARS1, VARS2, VAV2, VCAM1, VCL, VDR, VGLL4, VIPR2, VKORC1, VMP1, VPS11, VPS41, VPS4A, VPS50, VPS8, VRK2, VSIG10, VSTM2A, VTI1B, VWA7, VWDE, WBP2, WDPCP, WDR37, WDR38, WDR46, WDR55, WDR6, WDR74, WDR76, WDR82, WFDC12, WFIKKN2, WHR1, WNT3, WNT9B, WSCD1, WWC1, XKR6, XPNPEP3, XPO1, XPOT, XRCC6, XYLT1, YBX2, YIPF4, YJEFN3, YLPM1, YPEL3, YPEL4, ZBED11, ZBED4, ZBTB12, ZBTB22, ZBTB48, ZC2HC1C, ZC3H7B, ZC3H8, ZCCHC14, ZDHHC16, ZDHHC21, ZDHHC3, ZDHHC5, ZDHHC8, ZEB1, ZFAND2B, ZFAND3, ZFAND6, ZFAT, ZFP36L2, ZFP62, ZFP69, ZFPM1, ZFYVE1, ZFYVE19, ZFYVE9, ZKSCAN2, ZKSCAN3, ZKSCAN4, ZKSCAN7, ZKSCAN8, ZMAT2, ZMAT4, ZNF132, ZNF143, ZNF160, ZNF165, ZNF184, ZNF197, ZNF23, ZNF235, ZNF24, ZNF322, ZNF334, ZNF33B, ZNF347, ZNF366, ZNF391, ZNF396, ZNF408, ZNF438, ZNF445, ZNF462, ZNF48, ZNF501, ZNF502, ZNF506, ZNF507, ZNF525, ZNF561, ZNF580, ZNF609, ZNF646, ZNF665, ZNF668, ZNF670, ZNF684, ZNF710, ZNF717, ZNF721, ZNF747, ZNF763, ZNF768, ZNF770, ZNF80, ZNF800, ZNF93, ZSCAN12, ZSCAN16, ZSCAN23, ZSCAN29, ZSCAN31, ZSCAN5A, ZSCAN9, ZSWIM7, ZYX
